Gene lists read by software from the paper's tables and supplementary files (Rummagene). Names were converted to human gene symbols, whatever the organism studied; row order is not kept.

Genes (51): AIM2, BAK1, BAX, CASP1, CASP3, CASP4, CASP5, CASP6, CASP8, CASP9, CHMP2A, CHMP2B, CHMP3, CHMP4A, CHMP4B, CHMP4C, CHMP6, CHMP7, CYCS, ELANE, GPX4, GSDMA, GSDMB, GSDMC, GSDMD, GSDME, GZMB, HMGB1, IL18, IL1A, IL1B, IL6, IRF1, IRF2, NLRC4, NLRP1, NLRP2, NLRP3, NLRP6, NLRP7, NOD1, NOD2, PJVK, PLCG1, PRKACA, PYCARD, SCAF11, TIRAP, TNF, TP53, TP63
Column: 12931_2025_3323_MOESM1_ESM.docx-0-symbol

Genes (282): ABCC1, ABCG2, ACO1, ACSF2, ACSL1, ACSL3, ACSL4, ACSL5, ACSL6, ACVR1B, AGPAT3, AIFM2, AKR1C1, AKR1C2, AKR1C3, ALB, ALOX12, ALOX12B, ALOX15, ALOX15B, ALOX5, ALOXE3, ANGPTL7, ANO6, ARRDC3, ASNS, ATF3, ATF4, ATG13, ATG16L1, ATG3, ATG4D, ATG5, ATG7, ATM, ATP5MC3, ATP6V1G2, AURKA, BACH1, BAP1, BECN1, BID, BMAL1, BNIP3, BRD4, CA9, CAND1, CAPG, CARS1, CAV1, CBS, CD44, CDKN1A, CDKN2A, CDO1, CEBPG, CHAC1, CHMP5, CHMP6, CISD1, CISD2, CP, CS, CUL1, CXCL2, CYBB, CYBRD1, DDIT3, DDIT4, DNAJB6, DPP4, DRD4, DRD5, DUOX1, DUOX2, DUSP1, EGFR, EGLN2, EIF2AK4, EIF2S1, ELAVL1, EMC2, ENPP2, EPAS1, FADS2, FANCD2, FBXL5, FBXW7, FH, FLT3, FLVCR1, FTH1, FTL, FTMT, G6PD, GABARAPL1, GABARAPL2, GABPB1, GCH1, GCLC, GCLM, GDF15, GLRX3, GLS2, GOT1, GPT2, GPX2, GPX4, GSS, HAMP, HAVCR1, HBA1, HELLS, HEPH, HERPUD1, HFE, HIC1, HIF1A, HILPDA, HMGB1, HMOX1, HMOX2, HNF4A, HPX, HRAS, HSD17B11, HSF1, HSPA5, HSPB1, IDH1, IFNG, IL33, IL6, IREB2, ISCU, JDP2, JUN, KEAP1, KLHL24, KRAS, LAMP2, LCN2, LONP1, LPCAT3, LPIN1, LTF, LURAP1L, MAFG, MAP1LC3A, MAP1LC3B, MAP1LC3C, MAP3K5, MAPK1, MAPK14, MAPK3, MAPK8, MAPK9, MCOLN1, MIOX, MT1G, MT2A, MT3, MTDH, MTOR, MUC1, MYB, MYC, NCF2, NCOA4, NEDD8, NF2, NFE2L2, NFS1, NGB, NNMT, NOS2, NOX1, NOX3, NOX4, NOX5, NQO1, NRAS, OTUB1, OXSR1, PANX1, PCBP1, PCBP2, PCK2, PEBP1, PGD, PHKG2, PIK3CA, PLIN2, PLIN4, PML, PRDX1, PRDX6, PRKAA1, PRKAA2, PRNP, PROM2, PSAT1, PTGS2, RB1, RELA, RGS4, RIPK1, RPL8, RPS27A, RRM2, SAT1, SAT2, SCD, SCP2, SELENOS, SESN2, SETD1B, SIRT1, SKP1, SLC11A2, SLC1A4, SLC1A5, SLC22A17, SLC2A1, SLC2A12, SLC2A14, SLC2A3, SLC2A6, SLC2A8, SLC38A1, SLC39A14, SLC39A8, SLC3A2, SLC40A1, SLC46A1, SLC7A11, SLC7A5, SNX4, SOCS1, SP1, SQSTM1, SRC, SRI, SRXN1, STAT3, STEAP2, STEAP3, STMN1, TCIRG1, TF, TFAP2C, TFR2, TFRC, TGFBR1, TLR4, TMBIM4, TNFAIP3, TP53, TP63, TRIB3, TSC22D3, TUBE1, TXNIP, TXNRD1, UBA52, UBB, UBC, ULK1, ULK2, VDAC2, VDAC3, VEGFA, VLDLR, WIPI1, WIPI2, XBP1, YWHAE, YY1AP1, ZEB1, ZFP36, ZFP69B, ZNF419
Column: 12931_2025_3323_MOESM2_ESM.xlsx-Sheet1-基因列表

Paper: PMC12273309
